Paper: PMC5133079
Gene lists read by software from the paper's tables and supplementary files (Rummagene). Names were converted to human gene symbols, whatever the organism studied; row order is not kept.

Column: nutrients-08-00692.nxml--Gene
Caption: expression levels were analyzed using the 2−ΔΔCt method. The primer sequences are described in **Table 1**  Primer sequence for quantitative RT-PCR (qRT-PCR)BACE1CD36HO-1iNOSp40phoxPS1TLR4
Genes (5): TLR4 PSEN1 HMOX1 BACE1 CD36
